Gene lists read by software from the paper's tables and supplementary files (Rummagene). Names were converted to human gene symbols, whatever the organism studied; row order is not kept.

Genes (152): A2M A2ML1 ACSM3 ADAMTS4 ADAR AHSA1 AKNAD1 ALG9 ANKRD60 APOA2 ARHGAP6 ATP2B2 B4GALT3 BCO2 C18orf63 C6orf58 C6orf62 CADM2 CCNF CDC14A CDIN1 CEP128 CFAP126 CFAP45 CGN CHRNB2 CLCC1 CNTNAP2 COPA CRAMP1 CRNN CTSS CYB5A DAD1 DBT DCUN1D3 DENND1A DIO2 DIXDC1 DLAT DLG2 EGFR ERI2 ESRP2 EXTL2 EYS FCER1G GABBR2 GATAD2B GNAL GPATCH2L GPR88 GPSM2 GSTZ1 GTF2A1 HECW1 HSCB IFT140 IL18 INTS3 IQGAP3 JTB KCNK10 KCNN3 LANCL2 LDLRAD4 LTAP1 MGAT5 MIMS1 MPZ MRPL9 NCKAP5 NCSTN NDUFS2 NECAB2 NFATC3 NGB NHLH1 NKAPD1 NOXRED1 NPAS3 NPEPL1 NR1I3 NRXN3 NUP210L OSGIN1 PCP4L1 PI4KB PIH1D2 PIP5K1A PLET1 PLPPR5 POGZ POMT2 PPOX PSMB4 PSMD4 PTPRK PTS RAB22A REXO5 RFX5 RIPK3 RNMT RORC RPS27 RTCA S100A10 S100A11 SAMD15 SDHC SDHD SEC61G SEL1L SLAMF1 SLC6A2 SNX27 SPTLC2 SSR2 STON2 STX16 STXBP3 TAGLN2 TDP2 TDRKH TEX12 THEM4 THEMIS TMED8 TMEM204 TOMM40L TP53BP1 TPK1 TPM3 TSHR TSNARE1 TSPAN4 TTLL5 TUBGCP4 TUFT1 UBAP2L UBE2Q1 UFC1 USP21 VANGL2 VAPB VCAM1 VIPAS39 VOPP1 VRK3 VSIG8 ZNF687
Column: 12864_2025_12366_MOESM1_ESM.docx-2-gene

Paper: PMC12751862
